Paper: PMC4290636
Source: Rummagene, which extracts columns of genes from supplementary tables. Genes are given as human symbols even where the study used another organism, and not in the table's order.

Column: 1471-2105-15-S16-S10.nxml--Gene_Symbol
Caption: tolerance; pTyr peptide modification. Beside the spiked-in internal standard peptides (MSYNCCSGNFSSR), a total of **1**  Eighteen pTyr peptides with differential expression levels between the control and dasatinib-treated CL1-5 cellsCTSFCELSR1MGAT4AZC3H18UBR7TSPAN19POLR2ASKILCAMSAP2ABI3BPLILRB3DRG1RBM44cDNA FLJ60027SLC25A37SOX4C2orf42DHX34
Genes (17): ABI3BP C2orf42 CAMSAP2 CELSR1 CTSF DHX34 DRG1 LILRB3 MGAT4A POLR2A RBM44 SKIL SLC25A37 SOX4 TSPAN19 UBR7 ZC3H18
